Paper: PMC12333229
Source: Rummagene, which extracts columns of genes from supplementary tables. Genes are given as human symbols even where the study used another organism, and not in the table's order.

Column: BLOOD_BLD-2024-027117-mmc2.xlsx-pathway_analysis-Unnamed_1
Genes (44): IL33 ANGPTL4 GABRA3 PRELID3B SYT11 THBS1 GSK3A IL4R SOX9 ETV1 MMP9 PRNP DENND5A BTC PDCD1LG2 APOE SOCS2 NCS1 RETN LRRC8C CCNE1 HDAC9 TRAF1 BCL2 CFB RICTOR PHLDA1 IGF2R AVP FAH CISH BATF3 USH1C GPX4 CXCR4 AKT1 DPYSL3 SLC39A8 TMEM176B GATA1 GFI1B RRAGD LAT2 ABCB1

Column: BLOOD_BLD-2024-027117-mmc2.xlsx-pathway_analysis-Unnamed_2
Genes (45): USP12 ETV4 TGM2 AKT2 PECAM1 IKZF2 GSK3B IL7R PRKG2 DCBLD2 SPARCL1 KLF1 HKDC1 TNFAIP3 LCP1 ADAM19 PHTF2 BCL2 S100A1 TTC39B CCND1 HLF ACE APOC1 SMPDL3A GADD45G DHRS3 SFN CKAP4 SELP GSTO1 MMRN1 C3AR1 ANKH NDRG1 IRF4 PTCH1 MPZL2 CFH LTB RGS16 MPIG6B BAALC CCR4 FGL2

Column: BLOOD_BLD-2024-027117-mmc2.xlsx-pathway_analysis-Unnamed_3
Genes (45): HSP90AA1 AKT3 GUCY1B1 BCL2L1 FCER1A CD44 INHBA DRC1 VWA5A ADAM17 PIM1 TWSG1 MTMR10 CFHR2 IKZF4 DNMBP ANO1 SATB1 CD99 HOXD11 GALNT3 SLC2A4 TNFRSF1B CNRIP1 IRF6 COCH SNX14 FLT3LG LAPTM4B GP9 TIAM1 SPON1 GP1BA MAFF PTGER2 ETV5 CCND2 LIF PRRX1 PEG3 CA2 NFIL3 SCN9A AFDN AGER

Column: BLOOD_BLD-2024-027117-mmc2.xlsx-pathway_analysis-Unnamed_4
Genes (44): AKR1C3 CD52 CD48 BAD FOXO3 PSMB8 SELL PIGR HIPK2 NFKBIZ PTH1R MAP3K8 IRF8 DOCK2 ADAM8 IL10 ANXA10 PLAGL1 SCG3 ARHGAP22 FURIN COL6A1 SPP1 TNNT2 EVI5 CAB39L KPNA1 UCK2 GFPT2 CCND3 AHCY LY96 CD9 MYCN CRHBP WDR33 SNX9 F2R ECM1 HSD11B1 CIDEA BHLHE40 SRC TLR7

Column: BLOOD_BLD-2024-027117-mmc2.xlsx-pathway_analysis-Unnamed_5
Genes (46): ID2 DUSP6 CCNE1 GABARAPL1 CBL MAFB SOCS1 APOD TBC1D4 SPRY2 AHNAK TNFRSF18 CD79B PROM1 RUNX1 ITGA2 BCL2L1 ITGA6 PLAT NAP1L2 TOR1AIP2 PTRH2 BMP2 ETS1 SELP CSF1 WNT7A PLEC MAP6 ITGA2B EPOR EEF1AKMT1 HK2 BEX3 CLEC4A SCG5 UMPS ADAMDEC1 PTBP2 MAP3K5 NOP2 ZFPM1 NYNRIN F13A1 GLRX IL10RA

Column: BLOOD_BLD-2024-027117-mmc2.xlsx-pathway_analysis-Unnamed_6
Genes (43): YWHAB EMP1 F2RL1 TNFRSF1B NFE2 ARG1 PUS1 AHR WLS SERPINB6 GATA2 HOPX MLLT3 NRP1 BRD1 YRDC ST6GAL1 CASP9 GNG11 MAPKAPK2 HBD MALL CSF3R IL13 PLAU PLIN2 CSF2 PTCD2 GADD45B SOCS2 IGF2 ITGAE CBR4 CMKLR1 MYC CD81 SCN1B ADGRA2 MAPKAP1 TPH1 ITGB2 NGF BMPR2

Column: BLOOD_BLD-2024-027117-mmc2.xlsx-pathway_analysis-Unnamed_7
Genes (45): SPP1 NIN CPE ENO3 IGFBP3 RABGAP1L ITGAV HOXA9 CD83 FLI1 SERPINC1 NT5E YWHAE ALCAM ADGRL4 SMIM24 PLAUR ENG PTGS2 PIM1 ZNF277 TAL1 IL18R1 MLST8 CDKN1A ZFPM1 CBX8 SPI1 MUC1 GALM FBXO4 HUWE1 SELL PLPP1 XBP1 ITGBL1 CST7 MAP3K1 TRAF1 STRN TNFRSF21 CA2 SDCCAG8 ATG10 GPNMB

Column: BLOOD_BLD-2024-027117-mmc2.xlsx-pathway_analysis-Unnamed_8
Genes (43): SEMA3B JUP MAP4K1 GATA2 PF4 SPINK2 SH3BGRL2 PLSCR1 AVL9 TFPI PTPRR CDK6 PLEK2 CCL20 SPRED2 CDKN1B ZNF639 GPRC5B FCER1G NR0B2 HYCC2 GP1BA CD86 MXD1 IKZF1 ITIH5 MECOM CAPG IL1R2 MTOR BCL2L1 RGS16 GATA1 YWHAG AKAP12 TNFRSF4 CTLA4 AMACR TRIB1 CROT ODC1 ENPP1 EPB41L3

Column: BLOOD_BLD-2024-027117-mmc2.xlsx-pathway_analysis-Unnamed_9
Genes (40): GBP4 MYC CAPN3 EOMES TLR8 GP1BB CTSZ CDC42SE2 RABGAP1L PDPK1 GUCY1A1 CHUK TNFRSF8 ANXA4 NR1H4 P2RX4 TRIB2 PNP SERPINA3 SHE KLF6 GYPA YWHAH CCND2 PLVAP KCNN4 BIRC3 IL33R HEMGN AKT2 CPXM1 MAP7 EPHB2 FGF9 RHOB IL2RG ICOS IL10RA CSF2 SPRY4

Column: BLOOD_BLD-2024-027117-mmc2.xlsx-pathway_analysis-Unnamed_10
Genes (39): GYPC CSF2RA MMD CDC6 ETFBKMT KIF5C EREG SLPI PPBP LGALS1 TSPAN1 CXCL10 POU2F1 VWF ST3GAL4 MYO1C RBM4 TNFRSF9 ALDH1A2 IL1B FOXO1 MSI2 TFRC APLP1 RHOH P4HA1 CASP3 BMP2 TMEM100 CCSER2 IFITM3 PRKACA FLT4 IL2RA YWHAQ GLIPR2 SLC1A5 NRP1 LCLAT1

Column: BLOOD_BLD-2024-027117-mmc2.xlsx-pathway_analysis-Unnamed_11
Genes (40): ARL4A H2BC3 GPR65 CDCP1 SLC29A2 EMCN PRAF2 SWAP70 MYO1E SNAP25 TNFSF10 THPO PDCD2L ETV4 CD37 RNH1 PRKDC IFNGR1 TFR2 KLF4 ALDH1A3 CYFIP1 YWHAZ BPGM CTSS LIF TMEM158 RBP4 CCND2 IFITM1 ERO1A TSPAN13 MMP10 FUCA1 FOXO3 IL2RB IL36R CD34 PPP1R15A PCP4

Column: BLOOD_BLD-2024-027117-mmc2.xlsx-pathway_analysis-Unnamed_12
Genes (38): ELF1 PRKCH IL2RG ETS1 CDKN1C MMP11 GPR83 SNAP91 RORA TSPAN7 HBEGF CDADC1 IL3RA BATF NCOA3 PENK TNFSF11 LRIG1 DNMT3B CCND3 IGF1R BTBD3 AMMECR1 SLC2A3 F2RL2 FOXO4 TMEM176A G0S2 CXCL10 SYNGR2 CSF2RB PRDM1 RELN PCSK1N DCPS RAF1 LAPTM5 ZBTB47
